Paper: PMC12501224
Source: Rummagene, which extracts columns of genes from supplementary tables. Genes are given as human symbols even where the study used another organism, and not in the table's order.

Column: 41418_2025_1512_MOESM1_ESM.pdf-6-F3
Genes (19): ATP5PF, BAG6, C2, C3, C4A, C5, C6, C6orf47, CD80, CLIC1, F5, F7, F8, F9, GPANK1, MSH5, PLEKHM1, PRB3, TWF1
